Paper: PMC5778506
Source: Rummagene, which extracts columns of genes from supplementary tables. Genes are given as human symbols even where the study used another organism, and not in the table's order.

Column: gkx1240.nxml--Gene_name
Caption: We identified a total of 26 proteins that co-immunoprecipitated with pPABPN**1**  List (A–Z) of PABPN1 protein–protein interactors (see Figure 8). Hits in previous screens for DDR players are indicated. In red - proteins that co-precipitated with pPABPN1 after NCS treatment. In blue: proteins that co-precipitated with pPABPN1 after NCS treatment and also with total PABPN1 in untreated and in NCS-treated cellsAPOBEC3BARHGEF2ATAD3AATP2A2BUB3DNTTIP1DSPHNRNPCLRPPRCMDC1MPRIPNUP93NUP98PLOD1PLOD2PRKDCRAB34RAI14SNRPFPABPC1PABPC4SKIV2L2ZC3H11AZC3H14ZC3H3ZCCHC8
Genes (26): APOBEC3B, ARHGEF2, ATAD3A, ATP2A2, BUB3, DNTTIP1, DSP, HNRNPC, LRPPRC, MDC1, MPRIP, MTREX, NUP93, NUP98, PABPC1, PABPC4, PLOD1, PLOD2, PRKDC, RAB34, RAI14, SNRPF, ZC3H11A, ZC3H14, ZC3H3, ZCCHC8
